Paper: PMC5938138
Gene lists read by software from the paper's tables and supplementary files (Rummagene). Names were converted to human gene symbols, whatever the organism studied; row order is not kept.

Column: NIHMS892929-supplement-2.docx-5-Table_S6_Gene-based_association_for_DSM-IV_cannabis_dependence_N_8515_Ngenes_17_407_p_2_87E-06_shown_for_p_0_002_full_results_on_request
Caption: Lambdas for individual studies and meta-analyses were close to 1.0 (Supplemental Table S1; **Figure S1A**)
Genes (54): AMFR, ANKRD37, ANP32A, APBB2, ARHGEF10, ARPC1B, BUD31, CD1B, CD1C, CD1E, CERS3, CFAP251, DVL3, DYNLL1, ELMOD3, FAM229B, GABRR1, GATC, IGFL3, KCP, KLC2, LDB3, MEI1, OSER1, PDAP1, PLXND1, POP5, PSMD9, PTGDR2, RASSF2, RASSF3, RFX6, RGS20, RNF10, RWDD3, SCN10A, SLC20A1, SLC37A1, SLC44A3, SMLR1, SNU13, SRSF9, SYNGR4, TENM3, TMEM143, TMEM67, TRIAP1, TRIM36, TTYH3, TUBE1, UFSP2, XRCC6, ZMYND11, ZNF22

Column: NIHMS892929-supplement-2.docx-6-Table_S7_Gene_association_results_for_cannabis_dependence_symptom_counts_N_8515_Ngenes_17_407_p_2_87E-06_shown_for_p_0_002_full_results_on_request
Caption: Lambdas for individual studies and meta-analyses were close to 1.0 (Supplemental Table S1; **Figure S1A**)
Genes (65): ACO2, ACYP2, AFMID, AGL, AP2A2, BYSL, CALCRL, CCDC134, CDH13, CDK14, CHCHD7, COQ5, CPNE4, CSDC2, DESI1, DYNLL1, FHL3, FRS3, GATC, GFY, GJD2, GNA15, IPO9, LDB3, LHFPL6, LOC100996598, MED20, MEI1, NFE2L2, NMBR, NOP2, NXN, PAK2, PHF5A, PLAG1, PMM1, POLR3H, POP5, PTH2, RAB3GAP2, RCSD1, RGS20, RNF10, SDR16C5, SGK2, SH3GL3, SLC44A3, SLC7A13, SNU13, SRSF9, STRA8, STYXL1, TEF, TFCP2L1, TK1, TMEM120A, TOB2, TRIM36, TRIM66, TRMT5, UTP11, VCPIP1, XRCC6, ZC3H7B, ZNF227

Column: NIHMS892929-supplement-2.docx-8-Table_S9_meQTL_results_for_rs1409568_for_genes_with_a_TSS_within_1Mb_of_the_SNP_1
Caption: Lambdas for individual studies and meta-analyses were close to 1.0 (Supplemental Table S1; **Figure S1A**)
Genes (14): BAG3, DENND10, EIF3A, FAM204A, GRK5, INPP5F, MCMBP, NANOS1, PRDX3, PRLHR, RAB11FIP2, RGS10, SFXN4, TIAL1
